Source: Rummagene, which extracts columns of genes from supplementary tables. Genes are given as human symbols even where the study used another organism, and not in the table's order.

Genes (222): IFIT5 TREX1 STAT2 LIPA PRKD2 OASL POLA2 GBP4 MX1 CH25H MSX1 SLC15A3 SHFL PSMF1 SPTLC2 PMAIP1 PSMB8 RBCK1 PIK3AP1 CNP USP18 KLF6 MOB3C PSMB9 PCGF5 ZMYND15 SCO2 IFNL1 BTN3A1 C21orf91 IFI35 GBP5 OAS2 BRIP1 ETV7 IDO1 HLA-E APOBEC3G PLEKHA4 APOL1 PARP12 ATP2A1 HERC6 PARP9 ADPRS THEMIS2 PARP14 SLC25A28 MOV10 RIGI TENT5A SAMHD1 CXCL9 LY6E HAVCR2 CCL5 MYD88 RET NKD1 BST2 CXCL10 RTP4 NMI CASP7 CCND3 IFI44L EHD4 FAM111A TMEM140 PHF11 RNF114 SLFN12L APOBEC3F TIPARP TRIM69 BLTP3A SMCHD1 GNB4 PML IFITM1 ADAR PI4K2B PARP10 IFI44 SACK1E CXCL11 CASP1 TAP2 LAP3 LGALS9 ARC IFIT2 ALK TRIM22 NCOA7 GPR180 GTPBP1 CD274 CPT1B NOCT HELZ2 RUBCN AIM2 BLZF1 TMEM62 NT5C3A RSAD2 IFNB1 ANKFY1 SECTM1 CMTR1 FBXO6 HEATR9 IER2 RNF19B PHACTR4 CMPK2 EGR4 TRIM25 STAT1 UBE2L6 TMEM229B IRF7 NUDCD1 HES4 HK2 GRIP2 PYGM TNFSF13B XAF1 NEURL3 CSRNP1 SP100 GADD45B GCA MCUB TRIM34 HERC5 TRIM14 KCNS3 APOL3 NUAK2 EXOC3L1 ATP10A EPSTI1 TYMP PATL1 IRF2 WDFY2 PNPT1 IFI16 GIMAP2 ZNFX1 TLR3 LAG3 IFI6 ACTN2 EIF2AK2 SP110 RNF213 IL18BP CCDC194 CYREN OAS1 ATF3 TRIM26 IRF1 PPM1K IFIH1 IFIT1 ANGPTL1 APOL2 APOL6 KLHDC7B GRINA MLKL DDX60L MX2 PLSCR1 DTX3L ISG20 ZCCHC2 FMR1 GTPBP2 TAP1 TRANK1 GBP2 TRIM21 UBA7 DDX60 OGFR OAS3 TDRD7 SAMD9L TRIM5 IFIT3 ISG15 ZFYVE26 PTPN6 ZC3HAV1 GCH1 DHX58 CD7 TRIM38 YEATS2 PDZD2 BAZ1A CXorf38 SAMD9 IRF9 BATF2 NLRC5 AGRN GBP1 NAPA GMPR IL1A CIMAP1B HMCN2 UNC93B1 ARL5B HLA-F
Column: ACEL-25-e70763-s007.csv--ensembl; ACEL-25-e70763-s007.csv--symbol

Genes (127): AP5B1 SP110 THEMIS2 CYREN NLRC5 PTPN6 TREX1 LGALS9 PSMB9 TRIM69 HLA-F RNF213 APOBEC3G TNFSF13B IFI35 IRF7 H4C15 SRMS HEATR9 TMEM229B CXorf38 PIK3AP1 PYGM NAPA PLEKHA4 TRIM21 ZFYVE26 DDX60L TRIM25 HERC5 TMEM62 LY6E IFI44 BRIP1 ZC3HAV1 ATP10A PARP12 SAMHD1 MYD88 TYMP PML MFSD12 PARP10 DTX3L AGER SAMD9 IFNL1 ARC RBCK1 GMPR CCDC194 PMAIP1 PARP14 TRIM26 GRIP2 STAT2 ETV7 BST2 WDFY2 TDRD7 RTP4 PSMB8 IFNB1 PHACTR4 CTNNBL1 ZNFX1 EGR4 CMTR1 OGFR PARP9 UBE2L6 RNF19B LAG3 CD7 NMI TRIM34 SERTAD1 PNPT1 PRKD2 IFI6 SHFL ADPRS CSRNP1 STAT1 CNP IL18BP LAP3 ISG20 GTPBP2 UNC93B1 IER2 ZNF107 NT5C3A PLSCR1 HERC6 PCGF5 APOBEC3F RIGI DHX58 HES4 IFIT1 GBP1 IFIH1 TRIM22 OASL TAP1 MLKL AGRN SLC15A3 MOV10 UBA7 USP18 FBXO6 SECTM1 IFIT3 BATF2 NTNG2 GTPBP1 TRIM38 OAS3 HELZ2 HLA-E IFIT2 TRIM14 SLC25A28 ISG15 ACTN2
Column: ACEL-25-e70763-s005.csv--ensembl; ACEL-25-e70763-s005.csv--symbol

Paper: PMC13684319
